Paper: PMC11884173
Gene lists read by software from the paper's tables and supplementary files (Rummagene). Names were converted to human gene symbols, whatever the organism studied; row order is not kept.

Column: 12951_2025_3274_MOESM1_ESM.xlsx-96_genes-KHDRBS1
Genes (95): IL2 LGALS3 FNTA F7 HSP90AB1 CDK8 SLC6A2 AKT1 FGF2 HSD11B1 APH1A HMGCR EPHX2 VDR IL6ST TOP1 MAP3K11 CYP2C19 KIF11 PSEN2 KDR PIK3CA BCHE TYMS CDK1 CYP17A1 CDK2 HSP90AA1 CHRM2 BCL2L1 UGT2B7 PDE10A PIK3CB ADAMTS4 VEGFA HSD11B2 MAP3K9 PIK3CD SLC6A4 PTPN1 BCL2A1 PINK1 ESR2 SLC5A1 SERPINF1 PTAFR AURKB FGF1 CCND1 INCENP SLC5A2 PSENEN RORC TTK APH1B CDC7 ESR1 NR1I2 SHBG REN SQSTM1 PYGM NR1I3 CDK4 PIK3CG PTK6 ACHE CCR1 PYGL CCNE1 STAT3 NR1H3 ATP1A1 LGALS4 FNTB LGALS8 SELE NR3C1 PSEN1 CYP19A1 NPC1L1 MAP2K1 AR CYP51A1 SREBF2 HPSE MAPK14 TACR1 PRKCD ADAMTS5 ATP12A NCSTN AGTR2 CCNB1 CES2
